Paper: PMC10831341
Source: Rummagene, which extracts columns of genes from supplementary tables. Genes are given as human symbols even where the study used another organism, and not in the table's order.

Column: can-23-2278_supplementary_data_suppst1-5.docx-3-Gene
Genes (12): TP53, LAMC2, NRAS, FGF7, UBE2I, THBS3, IGF2, GAPDH, TBK1, DDIT4, PCK2, DHCR24
